Paper: PMC8389408
Source: Rummagene, which extracts columns of genes from supplementary tables. Genes are given as human symbols even where the study used another organism, and not in the table's order.

Column: pgen.1009705.s040.xlsx-amhr2bY-S10a_Table_Prediction_of_transcription_factor_binding_sites_in_putative_promoter_region_of_amhr2bY
Caption: 5′ intergenic region between amhr2bY and its adjacent gene (putative promoter region, 7,323 bp) (**S10 Table**)  Prediction of transcription factor binding sites in putative promoter regions of amhr2bY, amhr2a, northern pike amhr2 and medaka amhr2.(XLSX)  Click here for additional data file
Genes (437): ALX3, ARGFX, ARNT2, ASCL1, ATF2, ATF4, ATOH7, BACH1, BARHL1, BARHL2, BARX1, BARX2, BATF, BATF3, BHLHE22, BHLHE23, BHLHE40, BHLHE41, BSX, CDX1, CDX2, CDX4, CEBPA, CEBPB, CEBPD, CEBPE, CEBPG, CLOCK, CREB1, CREB3, CUX1, CUX2, DBP, DLX5, DLX6, DMRT3, DMRTA2, DMRTC2, DPRX, DRGX, DUX4, DUXA, E2F2, E2F6, EGR1, EHF, ELF1, ELF2, ELF3, ELF4, ELF5, ELK1, ELK3, ELK4, EMX1, EMX2, EN1, EN2, EOMES, ERF, ERG, ESR2, ESX1, ETS1, ETS2, ETV1, ETV3, ETV4, ETV5, ETV6, EVX1, EVX2, FEV, FIGLA, FLI1, FOS, FOSL1, FOSL2, FOXA1, FOXA2, FOXA3, FOXB1, FOXC1, FOXC2, FOXD1, FOXD2, FOXE1, FOXF2, FOXG1, FOXH1, FOXI1, FOXK1, FOXK2, FOXL1, FOXN3, FOXO3, FOXO4, FOXO6, FOXP1, FOXP2, FOXP3, GABPA, GATA1, GATA2, GATA3, GATA4, GATA5, GATA6, GBX1, GBX2, GCM2, GFI1, GLI3, GMEB2, GRHL2, GSC, GSC2, GSX1, GSX2, HAND2, HES1, HES2, HES6, HESX1, HEY1, HEY2, HIC2, HIF1A, HINFP, HLF, HLTF, HMBOX1, HNF1A, HNF1B, HNF4A, HNF4G, HOXA1, HOXA10, HOXA13, HOXA2, HOXA4, HOXA5, HOXA6, HOXA7, HOXA9, HOXB13, HOXB2, HOXB3, HOXB4, HOXB5, HOXB6, HOXB7, HOXB8, HOXB9, HOXC10, HOXC11, HOXC12, HOXC13, HOXC4, HOXC8, HOXC9, HOXD10, HOXD11, HOXD12, HOXD13, HOXD3, HOXD4, HOXD8, HOXD9, HSF1, HSF2, HSF4, IKZF1, IRF1, IRF2, IRF6, IRF7, IRF8, ISL2, ISX, JUN, JUNB, JUND, KLF10, KLF11, KLF16, KLF17, KLF2, KLF4, KLF5, KLF6, LBX1, LBX2, LEF1, LHX1, LHX2, LHX5, LHX6, LHX9, LIN54, LMX1A, LMX1B, MAFF, MAFG, MAX, MAZ, MEF2A, MEF2C, MEF2D, MEIS1, MEIS2, MEIS3, MEOX1, MEOX2, MGA, MITF, MIXL1, MLX, MLXIPL, MNT, MNX1, MSANTD3, MSC, MSGN1, MSX1, MSX2, MXI1, MYB, MYBL1, MYC, MYCN, MYF5, MYF6, MYOD1, MYOG, MZF1, NEUROD1, NEUROD2, NEUROG1, NFAT5, NFATC1, NFATC2, NFATC3, NFATC4, NFIA, NFIC, NFIL3, NFIX, NFYA, NFYB, NFYC, NHLH1, NKX2-2, NKX2-3, NKX2-5, NKX2-8, NKX6-1, NKX6-2, NKX6-3, NOTO, NR1H4, NR1I3, NR2C1, NR2F1, NR2F2, NR4A1, NR4A2, NR5A1, NRF1, NRL, OLIG1, OLIG2, OLIG3, ONECUT1, ONECUT2, ONECUT3, OSR1, OSR2, OTX1, OTX2, OVOL1, OVOL2, PAX4, PAX7, PBX1, PBX2, PDX1, PHOX2A, PHOX2B, PITX1, PITX2, PITX3, PKNOX1, PKNOX2, POU1F1, POU2F1, POU2F2, POU2F3, POU3F1, POU3F2, POU3F3, POU3F4, POU4F1, POU4F3, POU5F1, POU5F1B, POU6F1, POU6F2, PRDM1, PRDM4, PROP1, PRRX1, PRRX2, RAX, RAX2, RBPJ, REL, RELA, RELB, RFX1, RFX3, RFX7, RHOXF1, RORA, RORB, RORC, RUNX1, RUNX2, RUNX3, SCRT1, SCRT2, SHOX, SIX1, SIX2, SNAI1, SNAI2, SNAI3, SOHLH2, SOX10, SOX12, SOX13, SOX14, SOX15, SOX18, SOX2, SOX21, SOX4, SOX8, SOX9, SP8, SP9, SPDEF, SPI1, SPIB, SREBF1, SREBF2, SRY, STAT1, STAT3, TBP, TBR1, TBX1, TBX18, TBX19, TBX2, TBX20, TBX21, TBX3, TBX4, TBX5, TBX6, TCF3, TCF4, TCF7, TCF7L1, TCF7L2, TCFL5, TEAD1, TEAD2, TEAD3, TEAD4, TEF, TFAP2A, TFAP2B, TFAP2C, TFAP2E, TFAP4, TFCP2, TFDP1, TFE3, TFEB, TGIF1, TGIF2, TGIF2LX, TGIF2LY, THAP1, TLX2, TWIST1, UNCX, USF1, USF2, VAX1, VAX2, VDR, VENTX, VEZF1, VSX1, VSX2, XBP1, YY1, YY2, ZBTB12, ZBTB14, ZBTB18, ZBTB26, ZBTB32, ZBTB33, ZBTB6, ZBTB7A, ZBTB7B, ZBTB7C, ZEB1, ZFP42, ZFP57, ZKSCAN5, ZNF263, ZNF274, ZNF317, ZNF341, ZNF354C, ZNF384, ZNF460, ZNF652, ZNF740, ZNF75D, ZSCAN29, ZSCAN4

Column: pgen.1009705.s040.xlsx-amhr2a-S10b_Table_Prediction_of_transcription_factor_binding_sites_in_putative_promoter_region_of_amhr2a
Genes (321): ALX3, ARGFX, ASCL1, ATF4, ATOH7, BACH1, BACH2, BARHL1, BARHL2, BARX1, BARX2, BATF, BATF3, BHLHE22, BHLHE23, BSX, CDX1, CDX2, CDX4, CEBPB, CEBPD, CEBPE, CEBPG, CTCFL, CUX1, CUX2, DBP, DLX5, DLX6, DMRT3, DMRTA2, DMRTC2, DPRX, DRGX, DUX4, DUXA, E2F1, E2F2, E2F4, E2F6, EGR1, ELF5, EMX1, EMX2, EN1, EN2, EOMES, ERG, ESX1, ETS1, ETV2, ETV5, EVX1, EVX2, FEV, FIGLA, FLI1, FOS, FOSL1, FOSL2, FOXC1, FOXC2, FOXD1, FOXE1, FOXH1, FOXL1, FOXO4, FOXO6, FOXP1, FOXP3, GATA1, GATA2, GATA3, GATA4, GATA5, GATA6, GBX1, GBX2, GCM2, GLI3, GLIS2, GMEB2, GRHL2, GSC, GSC2, GSX1, GSX2, HAND2, HES1, HES2, HESX1, HEY1, HIC2, HIF1A, HINFP, HLF, HLTF, HMBOX1, HNF4A, HNF4G, HOXA1, HOXA10, HOXA13, HOXA2, HOXA4, HOXA5, HOXA6, HOXA7, HOXA9, HOXB13, HOXB2, HOXB3, HOXB4, HOXB5, HOXB6, HOXB7, HOXB8, HOXB9, HOXC10, HOXC4, HOXC8, HOXD11, HOXD13, HOXD3, HOXD4, HOXD8, HOXD9, IRF1, IRF2, IRF5, IRF7, ISL2, ISX, JDP2, JUNB, JUND, KLF10, KLF11, KLF16, KLF2, KLF3, KLF4, KLF5, KLF6, KLF9, LBX1, LBX2, LHX1, LHX2, LHX5, LHX6, LHX9, LIN54, LMX1A, LMX1B, MAFK, MAZ, MEF2A, MEF2C, MEIS1, MEIS2, MEIS3, MEOX1, MEOX2, MGA, MITF, MIXL1, MNX1, MSANTD3, MSGN1, MSX1, MSX2, MYB, MYOD1, MZF1, NEUROD1, NEUROD2, NEUROG1, NEUROG2, NFAT5, NFATC1, NFATC2, NFATC3, NFATC4, NFE2, NFIA, NFIC, NFIL3, NFIX, NFYA, NFYC, NHLH1, NKX2-3, NKX2-8, NKX6-1, NKX6-2, NKX6-3, NOTO, NR1I3, NR2C1, NR2F1, NR2F2, NR4A1, NR4A2, NR5A1, OLIG1, OLIG2, OLIG3, ONECUT1, OSR1, OTX1, OVOL1, OVOL2, PAX3, PAX4, PAX7, PBX1, PBX2, PDX1, PHOX2A, PHOX2B, PITX1, PITX2, PITX3, PKNOX1, POU1F1, POU2F1, POU2F2, POU2F3, POU3F1, POU3F2, POU3F3, POU3F4, POU5F1, POU5F1B, POU6F1, POU6F2, PRDM4, PROP1, PRRX1, PRRX2, RAX, RAX2, RELB, RFX7, RHOXF1, RORA, RORB, RORC, RUNX1, RUNX2, RUNX3, SCRT1, SCRT2, SHOX, SMAD5, SNAI1, SNAI2, SNAI3, SOHLH2, SOX12, SOX13, SOX14, SOX15, SOX18, SOX2, SOX4, SOX8, SOX9, SP8, SP9, SPDEF, SRY, TBP, TBR1, TBX1, TBX18, TBX2, TBX3, TBX4, TBX5, TBX6, TCF3, TCF4, TCF7, TCF7L2, TCFL5, TEAD2, TEAD3, TEF, TFAP2B, TFAP2E, TFCP2, TFDP1, TFE3, TFEB, THAP1, TLX2, TWIST1, UNCX, USF2, VAX1, VAX2, VDR, VENTX, VEZF1, VSX1, VSX2, YY1, YY2, ZBTB26, ZBTB7B, ZBTB7C, ZEB1, ZNF136, ZNF263, ZNF341, ZNF354C, ZNF384, ZNF740, ZNF75D

Column: pgen.1009705.s040.xlsx-northern_pike-S10c_Table_Prediction_of_transcription_factor_binding_sites_in_putative_promoter_region_of_northern_pike_amhr2
Genes (446): ALX3, ARGFX, ARNT2, ASCL1, ATF2, ATF3, ATF7, ATOH7, BACH1, BARHL1, BARHL2, BARX1, BARX2, BATF, BATF3, BHLHE22, BHLHE23, BHLHE40, BHLHE41, BSX, CDX1, CDX2, CDX4, CEBPA, CEBPB, CEBPD, CEBPE, CEBPG, CLOCK, CREB1, CREB3, CREB3L4, CREM, CTCF, CTCFL, CUX1, CUX2, DBP, DLX5, DLX6, DMRT3, DMRTA2, DMRTC2, DPRX, DRGX, DUX4, DUXA, E2F1, E2F2, E2F4, EBF1, EGR1, EGR4, EHF, ELF1, ELF2, ELF3, ELF4, ELF5, ELK1, ELK3, ELK4, EMX1, EMX2, EN1, EN2, EOMES, ERF, ERG, ESR2, ESRRA, ESX1, ETS1, ETS2, ETV1, ETV2, ETV3, ETV4, ETV5, ETV6, EVX1, EVX2, FEV, FIGLA, FLI1, FOS, FOSL1, FOSL2, FOXA1, FOXA2, FOXA3, FOXB1, FOXC1, FOXC2, FOXD1, FOXD2, FOXE1, FOXF2, FOXG1, FOXH1, FOXI1, FOXK1, FOXK2, FOXL1, FOXN3, FOXO3, FOXO4, FOXO6, FOXP1, FOXP2, FOXP3, GABPA, GATA1, GATA2, GATA3, GATA4, GATA5, GATA6, GBX1, GBX2, GCM1, GCM2, GFI1, GLI2, GLI3, GMEB2, GSC, GSC2, GSX1, GSX2, HAND2, HES1, HES2, HESX1, HEY1, HEY2, HIC2, HIF1A, HLF, HLTF, HMBOX1, HNF4A, HNF4G, HOXA1, HOXA10, HOXA13, HOXA2, HOXA4, HOXA5, HOXA6, HOXA7, HOXA9, HOXB13, HOXB2, HOXB3, HOXB4, HOXB5, HOXB6, HOXB7, HOXB8, HOXB9, HOXC10, HOXC11, HOXC12, HOXC13, HOXC4, HOXC8, HOXC9, HOXD10, HOXD11, HOXD12, HOXD13, HOXD3, HOXD4, HOXD8, HOXD9, HSF1, HSF4, IKZF1, INSM1, IRF1, ISL2, ISX, JDP2, JUN, JUNB, JUND, KLF10, KLF11, KLF14, KLF15, KLF16, KLF17, KLF2, KLF3, KLF5, KLF6, KLF9, LBX1, LBX2, LHX1, LHX2, LHX5, LHX6, LHX9, LIN54, LMX1A, LMX1B, MAFF, MAFG, MAX, MAZ, MEF2A, MEF2B, MEF2C, MEF2D, MEIS1, MEIS2, MEIS3, MEOX1, MEOX2, MGA, MITF, MIXL1, MLX, MLXIPL, MNT, MNX1, MSANTD3, MSGN1, MSX1, MSX2, MXI1, MYB, MYBL1, MYBL2, MYC, MYCN, MYF5, MYF6, MYOD1, MYOG, MZF1, NEUROD1, NEUROD2, NEUROG1, NEUROG2, NFAT5, NFATC1, NFATC2, NFATC3, NFATC4, NFIA, NFIC, NFIL3, NFIX, NFYA, NFYB, NFYC, NHLH1, NKX2-2, NKX2-3, NKX2-5, NKX2-8, NKX6-1, NKX6-2, NKX6-3, NOTO, NR1D1, NR1D2, NR1H4, NR1I2, NR1I3, NR2C1, NR2F1, NR2F2, NR3C1, NR3C2, NR4A1, NR4A2, NR5A1, NRL, OLIG1, OLIG2, OLIG3, ONECUT1, ONECUT2, ONECUT3, OSR1, OSR2, OTX1, OTX2, OVOL1, OVOL2, PAX4, PAX5, PAX7, PBX1, PBX2, PBX3, PDX1, PHOX2A, PHOX2B, PITX1, PITX2, PITX3, PKNOX1, PLAG1, PLAGL2, POU1F1, POU2F1, POU2F2, POU2F3, POU3F1, POU3F2, POU3F3, POU3F4, POU4F1, POU4F2, POU4F3, POU5F1, POU5F1B, POU6F1, POU6F2, PRDM1, PRDM4, PROP1, PRRX1, PRRX2, RAX, RAX2, REL, RELA, RELB, RFX1, RFX7, RHOXF1, RORA, RORB, RORC, RUNX1, RUNX2, RUNX3, SCRT1, SCRT2, SHOX, SIX1, SIX2, SMAD5, SNAI1, SNAI2, SNAI3, SOHLH2, SOX10, SOX13, SOX14, SOX15, SOX18, SOX2, SOX4, SOX8, SOX9, SP3, SP8, SP9, SPDEF, SPIC, SREBF1, SREBF2, SRY, STAT3, TBP, TBR1, TBX1, TBX15, TBX18, TBX2, TBX20, TBX21, TBX3, TBX4, TBX5, TBX6, TCF3, TCF4, TCF7, TCF7L2, TCFL5, TEAD1, TEAD2, TEAD3, TEAD4, TEF, TFAP2A, TFAP2B, TFAP2C, TFAP2E, TFAP4, TFCP2, TFE3, TFEB, TFEC, TGIF2, TGIF2LX, TGIF2LY, THAP1, TLX2, TWIST1, UNCX, USF1, USF2, VAX1, VAX2, VDR, VENTX, VEZF1, VSX1, VSX2, XBP1, YY1, YY2, ZBTB12, ZBTB14, ZBTB18, ZBTB26, ZBTB32, ZBTB6, ZBTB7A, ZBTB7B, ZBTB7C, ZEB1, ZFP42, ZFP57, ZKSCAN1, ZKSCAN5, ZNF143, ZNF263, ZNF274, ZNF317, ZNF341, ZNF354C, ZNF384, ZNF652, ZNF740, ZNF75D, ZSCAN29

Column: pgen.1009705.s040.xlsx-medaka-S10d_Table_Prediction_of_transcription_factor_binding_sites_in_putative_promoter_region_of_medaka_amhr2
Genes (315): ALX3, ARGFX, ARNT2, ASCL1, ATOH7, BACH1, BARHL1, BARHL2, BARX1, BARX2, BATF, BATF3, BHLHE22, BHLHE23, BHLHE40, BSX, CDX1, CDX2, CDX4, CEBPA, CEBPB, CEBPD, CEBPE, CEBPG, CLOCK, CUX1, DBP, DLX5, DLX6, DMRT3, DMRTA2, DMRTC2, DPRX, DRGX, DUX4, DUXA, EHF, ELF3, ELF5, EMX1, EMX2, EN1, EN2, EOMES, ESX1, EVX1, EVX2, FIGLA, FOS, FOSL1, FOSL2, FOXA1, FOXA2, FOXA3, FOXB1, FOXC1, FOXC2, FOXD1, FOXD2, FOXE1, FOXF2, FOXG1, FOXI1, FOXK1, FOXK2, FOXL1, FOXO3, FOXO4, FOXO6, FOXP1, FOXP2, FOXP3, GATA1, GATA2, GATA3, GATA4, GATA5, GATA6, GBX1, GBX2, GCM1, GCM2, GFI1, GMEB2, GRHL2, GSC, GSC2, GSX1, GSX2, HES1, HES2, HESX1, HEY1, HEY2, HIC2, HIF1A, HLF, HLTF, HMBOX1, HOXA1, HOXA10, HOXA13, HOXA2, HOXA4, HOXA5, HOXA6, HOXA7, HOXA9, HOXB13, HOXB2, HOXB3, HOXB4, HOXB5, HOXB6, HOXB7, HOXB8, HOXB9, HOXC10, HOXC11, HOXC12, HOXC4, HOXC8, HOXC9, HOXD11, HOXD12, HOXD3, HOXD4, HOXD8, HOXD9, IKZF1, ISL2, ISX, JUN, JUNB, JUND, KLF10, KLF11, KLF16, KLF2, KLF5, KLF6, KLF9, LBX1, LBX2, LHX1, LHX2, LHX5, LHX6, LHX9, LIN54, LMX1A, MAFF, MAFG, MAFK, MAX, MEF2A, MEF2C, MEIS1, MEIS2, MEIS3, MEOX1, MEOX2, MGA, MIXL1, MLXIPL, MNT, MNX1, MSANTD3, MSC, MSGN1, MSX1, MSX2, MXI1, MYB, MYBL1, MYC, MYCN, MYF6, MYOD1, NEUROD2, NEUROG1, NEUROG2, NFAT5, NFATC1, NFATC2, NFATC3, NFATC4, NFIL3, NFIX, NFKB2, NKX2-3, NKX2-5, NKX2-8, NKX6-1, NKX6-2, NKX6-3, NOTO, NR1I2, NR1I3, NR2C1, NR4A1, NR4A2, OLIG1, OLIG2, OLIG3, OSR1, OTX1, PAX4, PBX3, PDX1, PHOX2A, PITX1, PITX2, PITX3, PKNOX1, POU1F1, POU2F1, POU2F2, POU2F3, POU3F1, POU3F2, POU3F3, POU3F4, POU4F1, POU4F3, POU5F1, POU5F1B, POU6F2, PRDM1, PRDM4, PROP1, PRRX1, PRRX2, RAX, RAX2, RBPJ, REL, RELA, RFX1, RFX3, RFX7, RHOXF1, RORB, RUNX1, RUNX2, RUNX3, SCRT1, SCRT2, SHOX, SIX1, SIX2, SNAI1, SNAI2, SNAI3, SOHLH2, SOX10, SOX12, SOX13, SOX14, SOX15, SOX18, SOX2, SOX4, SOX8, SOX9, SP8, SP9, SREBF1, SREBF2, SRY, TBP, TBR1, TBX1, TBX18, TBX19, TBX2, TBX20, TBX21, TBX3, TBX4, TBX5, TBX6, TBXT, TCF3, TCF4, TCF7, TCF7L2, TCFL5, TEAD3, TEF, TFE3, TFEB, THAP1, TLX2, UNCX, VAX1, VAX2, VDR, VENTX, VSX1, VSX2, YY1, ZBTB12, ZBTB26, ZBTB32, ZEB1, ZFP42, ZKSCAN1, ZNF263, ZNF317, ZNF341, ZNF354C, ZNF384, ZNF652, ZNF75D
